Source: Rummagene, which extracts columns of genes from supplementary tables. Genes are given as human symbols even where the study used another organism, and not in the table's order.

Genes (5): AP4M1, COPS6, ERBB3, MCM7, TAF6
Column: genes-15-00022.nxml-Table_3-Gene_Symbol

Paper: PMC10815708
